Paper: PMC3047303
Gene lists read by software from the paper's tables and supplementary files (Rummagene). Names were converted to human gene symbols, whatever the organism studied; row order is not kept.

Column: 1471-2164-12-112-S1.XLS-Additional_File_S1-Symbol
Caption: Among the genes found to be expressed in chicken P. major muscle, **1**  Additional file 1Genes differentially expressed between Fat and Lean chickens. Results were expressed as the Fat to Lean ratio of the gene expression. The p value of each gene was adjusted according to the Benjamini-Hochberg method controlling the False Discovery Rate [40]. Difference in gene expression was considered significant if its adjusted p value was p < 0.05  Click here for file
Genes (139): LARS2, GAMT, TRIM23, LCP1, ADIPOR2, PKP4, DMBT1, TMEM38B, MTMR7, DDX10, YWHAH, LY75, SOCS3, RACK1, P2RY2, TPM3, SLC43A2, BMERB1, SGPL1, AMPD1, SMIM8, GOT2, ECI1, NARF, VKORC1L1, GLUL, PNPLA2, MFSD11, PRPS1, PCTP, F3, CACTIN, TMEM169, CCSAP, NDRG1, ENTPD6, RAI14, CTSV, RAB5A, SLC40A1, TMEM41A, OGN, MICAL2, DRD3, FZD6, CAPN6, CTSZ, MT-ATP6, PLA2G7, C1S, MT-CO1, LY86, KCNAB2, SNORC, BTF3L4, MAP3K20, FHL2, RMDN1, CLEC2B, PRPS2, GLS, TMEM201, ACBD5, DAZL, COLEC12, PDLIM3, CDIP1, ALDH1A1, ENTPD5, EFHD1, SLC16A3, NUDT3, PSAP, KIF24, SMPX, SESN3, PCYOX1L, ALDH7A1, SRP14, ADRM1, BCAR3, BLOC1S5, DDR2, AMN1, TBXT, SRF, TLN1, BPIFB6, CRYL1, FN3KRP, DCN, MUSTN1, ZBTB25, RGS2, KIAA1217, CDH11, VWF, SMIM14, PLIN2, HEBP2, TRPC3, RFC4, C10orf71, DUSP26, LAPTM5, TBX18, VMP1, DAPK1, KLHL30, ZNF106, SEC61A1, WBP1L, CETP, TUBB2B, STAT1, ARRDC3, LANCL1, ZAR1, PSD3, RPL3L, PDXK, SYNPO2, BMAL1, MTHFD2, ZP3, ALDH6A1, CTSS, ATP1A1, ATP6V0A1, P2RY1, GRB10, KPNA5, IL15, MYLIP, HTT, ACSBG2, C3AR1, PHPT1, UGDH

Column: 1471-2164-12-112.nxml--Symbol
Caption: microarray were further quantified by real-time RT-PCR in both models (G+/G- and F/L) (Table **3**)  Difference in mRNA levels between Fat (F) and Lean (L) and between G+ and G- muscles for genes chosen for quantification by real-time RT-PCRGenes screened out from the microarray analysesABHD5ACSL1CEBPBETFAFOXO3LPAR1PDK4PIK3CDPPP1R12BRGS2RPIARPS6SRFUCP3UGDHUGP2Candidate genes chosen for targeted analyses by real-time RT-PCR§PRKAB1PRKAG2PHKD
Genes (18): SRF, UGP2, RPIA, PRKAB1, CEBPB, UGDH, PDK4, ABHD5, UCP3, RGS2, ACSL1, FOXO3, ETFA, RPS6, PIK3CD, PRKAG2, PPP1R12B, LPAR1

Column: 1471-2164-12-112-S2.XLS-F2FL-Symbol
Caption: Among the genes found to be expressed in chicken P. major muscle, 197 and **2**  Additional file 2Genes differentially expressed between the G+ and G- chickens generated from the F2FL population. Results were expressed as G+ to G- ratio of the gene expression. The p value of each gene was corrected according to the Benjamini-Hochberg method controlling the False Discovery Rate [40]. Difference in gene expression was considered significant if its adjusted p value was p < 0.05  Click here for file
Genes (156): SON, COL6A1, GSTT1, ANKRD49, ATP6V1C2, LPIN1, CREG1, PTBP3, VIM, PHYH, PRDM12, TMEM255A, KLHL41, HTR1A, HCK, MELTF, ABHD2, C21orf91, MTMR6, TMEM130, ALDH2, OSBPL6, TINAG, GKAP1, DENND2A, RPIA, SPSB1, TGFB2, ASB14, ANO6, MCOLN2, PER2, SIAH1, PDK4, SNAP29, SLC60A2, UGP2, PIK3IP1, COL4A1, CERT1, FZD9, GCN1, ANKMY1, CELSR3, CD99, CEBPB, ACTBL2, FNIP1, UCN3, DRD3, GPR157, ABAT, PNPLA2, ADAM10, SH2B2, ABCA12, CD38, EEF2K, FOXO3, MCL1, TBX15, HSPA4L, RGS4, SYNDIG1L, FBXO30, PHTF2, USP25, SAMD4A, SETD7, BAG2, NFATC1, NFIC, PRLHR, NEFH, UCP3, NOBOX, ABCF3, IMPA2, COX6A1, INSIG1, ABHD5, MYBPH, SLC9B2, TMEM135, DCUN1D5, SLC27A1, TGFB3, CASZ1, MICAL3, PKN2, CDK2AP1, SSPN, TMC5, CLPX, CARHSP1, MICU3, NDFIP1, ACSL1, GRTP1, NEB, HMGCL, FGF16, DENND4A, JPH2, LMOD3, RBMS3, SRF, SPART, P2RY2, ABCA2, FERMT2, CCPG1, CERS4, NEXN, CHAF1B, FGFR2, MYL2, SLC38A12, TMOD4, RGS2, KCNB1, GPR143, TM4SF18, UBE2O, PAX5, SYNPO2L, SPARC, EML5, KLHL30, BAG3, PIK3CD, COL1A2, EPHX1, FGF1, TUBA1C, KBTBD12, LINGO1, RSPH6A, CIT, RHOBTB3, PLN, TRIM2, KANSL1, GHR, MLLT3, NEURL1, METTL24, SGK1, SLC31A2, TCP11L2, HOPX, LANCL1, MAL2, UTS2, DNAAF19, SLC20A2
